Source: Rummagene, which extracts columns of genes from supplementary tables. Genes are given as human symbols even where the study used another organism, and not in the table's order.

Genes (7): BGLAP, DMP1, DSPP, GAPDH, IBSP, IL6, RUNX2
Column: main.nxml--Gene
Caption: DSPP, DMP1, and Bone sialoprotein (BSP). The specific primer sequences can be found in **Table 1**  Primers for RT-qPCRIL-1βIL-6IL-8ALPOCNRUNX2DMP1DSPPBSPGAPDH

Paper: PMC10758968
